Paper: PMC12571454
Source: Rummagene, which extracts columns of genes from supplementary tables. Genes are given as human symbols even where the study used another organism, and not in the table's order.

Column: Table2.xlsx-Table_S1-Table_S2_candidate_genes
Genes (40): APOB, SELENOI, IL1B, SOD3, SELENOV, PLAT, F2, ALOX5AP, DIO1, F7, CTH, FGB, ALOX5, FGG, SAA4, XDH, SELENOP, SAA1, FGA, CAT, MSRB1, APOA1, FLAD1, HBB, GPX2, LDLR, DIO2, GPX3, HBA1, KMO, KYNU, TXNRD1, IFNG, CBS, SAA2, IL6, CCL2, PRDX4, CRP, ALB
